Paper: PMC4474536
Gene lists read by software from the paper's tables and supplementary files (Rummagene). Names were converted to human gene symbols, whatever the organism studied; row order is not kept.

Column: 1752-0509-9-S4-S2.nxml--Protein
Caption: clinical trials and the ATC categories of these 39 drugs. The 39 drugs had 2**4**  Protein classification of the potential SCZ drug targetsADRA1ACHRM1DRD1DRD2DRD3DRD4DRD5HRH1HRH2HTR1AHTR1BHTR1DHTR2AHTR2CSLC6A2SLC6A3SLC6A4GABRA1GABRG2GRIN2BHTR3AADRA2AADRA2BADRA2C
Genes (24): ADRA1A ADRA2A ADRA2B ADRA2C CHRM1 DRD1 DRD2 DRD3 DRD4 DRD5 GABRA1 GABRG2 GRIN2B HRH1 HRH2 HTR1A HTR1B HTR1D HTR2A HTR2C HTR3A SLC6A2 SLC6A3 SLC6A4
